Gene lists read by software from the paper's tables and supplementary files (Rummagene). Names were converted to human gene symbols, whatever the organism studied; row order is not kept.

Genes (458): ABCC1, ACTR3, ADAM10, ADD1, ADGRE5, ADGRG1, AGO2, AKNA, ANKRD12, ANO6, APBB1IP, APC, ARB2A, ARF6, ARHGAP17, ARHGAP26, ARHGAP30, ARHGAP45, ARHGDIB, ARHGEF18, ARHGEF3, ARID4A, ARL15, ARPC3, ARPC5L, ATF6, ATOSA, ATP2B1, ATP6V1G1, ATP8A1, ATP8B4, ATXN7L1, AUH, B2M, BCAS3, BIN1, BMAL1, CALM1, CAMK1D, CAMK2G, CAMKK2, CAP1, CAPZA1, CAPZA2, CAST, CBLB, CCDC69, CCDC88C, CCL4, CCL5, CCPG1, CD2, CD226, CD47, CD53, CD63, CD8A, CDK17, CDK8, CDV3, CDYL2, CEMIP2, CEP170, CFDP1, CFLAR, CHIC2, CHST11, CHSY1, CMC1, CMIP, CNBP, COL19A1, CORO1C, COX4I1, COX5B, COX6A1, COX8A, CSGALNACT2, CST3, CST7, CSTB, CTRC, CTSD, CTSW, CYRIA, DAZAP1, DDIT4, DDX3X, DDX46, DEK, DENND1A, DENND1B, DIAPH1, DIAPH2, DIS3L2, DNAI7, DOCK10, DOCK2, DOCK5, DOCK8, DPYD, EHBP1, EIF3F, EIF4H, ELOB, ELOVL5, EMB, ENO1, EPC2, EPS15, ERBIN, ETS1, EXOC2, EZR, FAF1, FAM53B, FAR2, FBXL17, FBXL20, FBXO22, FBXW7, FCER1G, FCGRT, FER, FGL2, FGR, FKBP5, FLI1, FLNA, FMNL1, FNBP4, FNIP1, FOSB, FRY, GABARAPL2, GALNT10, GAS7, GBP2, GCNT2, GFM1, GFOD1, GLG1, GLIPR1, GNAQ, GNLY, GOLM1, GOLM2, GPR171, GPR174, GPR18, GPX1, GRB2, GRK5, GRK6, GSAP, GTF2F2, GZMH, H2AZ2, H3-3A, HCLS1, HDAC9, HERC1, HERPUD2, HMGB2, HMOX2, HNRNPM, HOOK3, HP1BP3, HSPA5, ID2, IGF2R, IK, IKZF2, IKZF3, IL10RA, IL12RB2, IL4R, ILRUN, IMMT, INPP5D, INPP5F, IQGAP1, IQGAP2, IRAK2, ISCU, ITGA2B, ITGA4, ITGAL, ITGAM, ITGB1, ITGB2, ITM2B, ITM2C, IVNS1ABP, JAK1, JARID2, KAT6B, KDSR, KLF12, KLF13, KLHL8, KLRB1, KLRG1, KLRK1, LANCL2, LAT2, LAX1, LBR, LCP1, LCP2, LIMD2, LITAF, LMBR1, LPXN, LRCH1, LRCH3, LRRC8C, LSP1, MAP3K8, MAP4K5, MAPK14, MAPRE2, MAX, MBTD1, MED12L, MED27, MEF2A, MIA3, MRFAP1, MSN, MT-ND2, MT-ND5, MTSS1, MYO1F, MYO5A, MYO9B, N4BP1, NBN, NCALD, NCOA1, NDEL1, NDRG1, NEDD9, NEK7, NFAT5, NFATC2, NFIL3, NHERF1, NKG7, NOL11, NOL4L, NOL7, NOS2, NR3C1, NR4A3, NTAN1, OGA, OSBPL3, OSBPL8, OSTF1, PAIP2, PARP8, PDE3B, PDE8A, PHF20L1, PHF21A, PICALM, PIK3AP1, PIK3R1, PIK3R5, PIM1, PIP4K2A, PKN2, PLCG2, PLEK, PLVAP, PNPLA8, PNRC2, POLR1D, PPP1CB, PPP1R12A, PPP1R16B, PPP2R5A, PPP2R5E, PPP3CA, PPP6R3, PREX1, PRF1, PRKAR1A, PRKAR2B, PRKD3, PSEN1, PSPC1, PTBP3, PTGER4, PTK2B, PTMA, PTPN1, PTPN12, PTPN2, PTPN22, PTPN4, PTPRC, PTPRE, PUM2, PXK, PYGL, RAB10, RAB5IF, RABGAP1L, RAC2, RAD21, RANBP9, RAP1B, RAP1GAP2, RAP2A, RAPGEF1, RASA3, RASAL2, RASSF1, RB1CC1, RBPMS, RDX, REEP5, RGS19, RGS2, RHOQ, RIN3, RMND5A, RNF115, ROCK1, RORA, RPAP2, RPS6KA3, RSBN1L, RTF1, RUNX1, RUNX2, RUNX3, S100A10, S100A11, S100A4, SAP18, SAT1, SCAF11, SCAF8, SDCBP, SEC11A, SEMA4D, SEMA6D, SEPTIN11, SERF2, SERINC1, SERINC3, SERPINB9, SERTAD1, SETD2, SETD5, SFMBT2, SFSWAP, SGK1, SGMS1, SH2D2A, SH3BGRL3, SH3GLB1, SIPA1L1, SKAP2, SLC11A2, SLC37A3, SLC39A14, SLC43A2, SLCO3A1, SLCO5A1, SMAD4, SMC6, SMIM7, SNRK, SNRPN, SNTB1, SP3, SP4, SPCS3, SRI, SRP72, SRRM2, ST6GALNAC4, ST8SIA4, STAT4, STK10, STK38, STMN1, STPG4, SUMO2, SUN2, SUPT4H1, SVIL, SYF2, SYK, SYTL3, TAGAP, TBC1D1, TCF12, TES, TESC, TESK2, TET2, TGFBR2, THRAP3, TLE4, TLN1, TM9SF2, TMEM131, TMEM59, TMEM71, TMOD3, TMSB10, TMX4, TNFAIP3, TNFRSF1B, TPM3, TRIM2, TSC22D3, TSPAN14, TTF2, TUBA1B, TUT4, TXK, TXNDC17, UBAC2, UBASH3A, UBASH3B, UBE2R2, UBR2, UBR4, UCP2, USP25, USP47, VAMP5, VAV3, VCL, VPS41, XRN1, XYLT1, YBX1, YPEL3, YWHAB, YWHAQ, ZBTB41, ZC3H7A, ZDHHC20, ZEB2, ZFAND3, ZFAND6, ZFP36L1, ZFP36L2, ZGPAT, ZNF292, ZNRF2
Column: 41597_2025_4957_MOESM4_ESM.xlsx-NK-gene

Genes (1477): AACS, AAGAB, ABCD3, ABCE1, ABHD15, ABHD17A, ABHD17B, ABHD18, ABLIM1, ABTB2, ACAP2, ACKR4, ACOT13, ACP1, ACP5, ADAM10, ADAM17, ADNP2, ADPRH, AEBP2, AGFG1, AGK, AGO2, AGPAT2, AGTPBP1, AHI1, AHR, AHSP, AICDA, AIF1L, AIMP2, AK3, AKAP17A, AKAP3, AKAP7, AKIRIN1, AKIRIN2, AKT1, AKT3, ALAS2, ALDOA, ALG5, ALKBH6, ALYREF, AMD1, ANGEL1, ANGPTL1, ANGPTL4, ANK1, ANKH, ANKMY2, ANKRD13A, ANKRD13C, ANKRD42, ANXA4, ANXA6, AP1S2, AP2B1, AP2S1, AP4S1, AP5Z1, APLF, APOE, APP, APPL2, ARAP2, ARF6, ARHGAP12, ARHGAP17, ARHGAP26, ARHGDIB, ARHGEF10L, ARHGEF39, ARID1B, ARID2, ARID4A, ARID5B, ARL5B, ARMC9, ARMCX4, ARNT2, ARPC1B, ARRB1, ARRDC2, ARSL, ASF1A, ASH1L, ASNS, ATAD1, ATF3, ATF7IP, ATG14, ATG4C, ATM, ATMIN, ATOSA, ATP11A, ATP2A2, ATP5F1D, ATP5IF1, ATP5MC1, ATP5ME, ATP5MK, ATP5PB, ATP5PF, ATP6V1F, ATP6V1H, ATP9B, ATPAF1, ATR, AUH, AUTS2, AZIN1, B2M, B3GAT3, B3GNT2, B4GALT1, B4GALT3, B4GALT5, BABAM2, BACH1, BAG1, BAG2, BAIAP3, BANF1, BAZ1A, BBX, BCAR3, BCAS3, BCKDHB, BCKDK, BCL11A, BCL3, BCL6, BCL7A, BCL7C, BHLHA15, BICDL1, BMAL1, BMF, BMP2K, BNIP3, BNIP3L, BORA, BPGM, BPTF, BRAF, BRD3, BRD7, BRD9, BRI3, BRK1, BRWD3, BTAF1, BTG1, BTRC, C11orf68, C12orf57, C14orf39, C19orf53, C1QBP, C2CD3, C2CD5, C3orf38, C5orf15, C5orf24, C6orf120, C8orf82, CAB39, CABLES1, CACYBP, CALD1, CALM3, CAMK2B, CAMK4, CAMKK2, CANX, CAPRIN2, CAPZA1, CARS2, CASTOR1, CBL, CBR4, CBX4, CCDC122, CCDC137, CCDC167, CCDC181, CCDC191, CCDC50, CCDC6, CCDC71L, CCDC88C, CCDC9, CCM2, CCNL1, CCNL2, CCSAP, CD180, CD19, CD2AP, CD302, CD40, CD44, CD69, CD79A, CD81, CDC25B, CDC27, CDC40, CDC5L, CDK13, CDK14, CDK19, CDK2AP1, CDK9, CDKN2C, CDR2, CDS2, CDV3, CEACAM19, CEBPB, CEBPG, CEP104, CEP120, CEP192, CEP290, CEPT1, CERK, CERKL, CERT1, CFAP210, CFAP58, CFD, CGGBP1, CGRRF1, CHCHD1, CHCHD5, CHD3, CHD7, CHD9, CHERP, CHMP6, CHORDC1, CHP1, CHPF2, CHRAC1, CHST15, CISD2, CKS2, CLASRP, CLCC1, CLCN5, CLCN7, CLEC17A, CLGN, CLPTM1L, CLTA, CLVS2, CMIP, CMTM4, CMTR1, CNN2, CNOT6L, CNOT9, CNP, CNPY3, CNST, COL19A1, COMMD5, COQ2, COQ7, COX17, COX19, COX5A, COX5B, COX6A1, COX7A2, COX7B, COX8A, COXFA4, COXFA4L3, CP, CPNE1, CPOX, CPPED1, CREBZF, CRHBP, CRTC3, CRYBG1, CSKMT, CSNK1A1, CSNK1D, CSNK1G2, CSNK2A2, CST3, CSTB, CTBP1, CTCF, CTDSP1, CTSH, CTSZ, CUL3, CUL4A, CUTA, CXCR4, CYBA, CYBB, CYC1, CYFIP2, CYTH1, DAAM1, DALRD3, DAZAP1, DAZAP2, DBI, DBT, DCAF10, DCAF12, DCAF6, DCLK1, DCP2, DDHD1, DDX17, DDX21, DDX23, DDX24, DDX3X, DDX46, DDX6, DEK, DENND5B, DENND6B, DEPTOR, DFFB, DGKE, DHX30, DHX35, DHX40, DIP2B, DNAAF10, DNAI4, DNAI7, DNAJB1, DNAJB4, DNAJB6, DNAJC11, DNAJC5, DNASE1L1, DNMT1, DOCK9, DOK5, DPY30, DPYD, DR1, DRAM2, DRAP1, DRC10, DSTN, DUS1L, DUSP1, DUSP10, DUSP16, DUSP28, DUSP5, DUT, DYM, DYNLL1, DYNLL2, DYNLRB1, DYNLRB2, EBP, ECHS1, EDEM1, EEF1D, EEFSEC, EFHC1, EHBP1L1, EHMT1, EIF2A, EIF2S2, EIF3B, EIF3F, EIF3J, EIF3M, EIF4E3, EIF4EBP1, EIF5, EIPR1, ELAVL1, ELL2, ELOB, EMG1, ENTPD4, ENTREP2, ENY2, EP300, EPN1, EPRS1, ERAP2, ERBIN, ERCC6, ERH, ERLIN2, ERO1B, ERP29, ESCO1, ETHE1, ETS1, EVI5, EXOC2, EXOC6B, EXOSC3, EXT1, EZR, FAABTP, FADD, FAF2, FAM149B1, FAM168A, FAM174A, FAM184A, FAM193A, FAM3C, FAM76B, FAM78A, FAM8A1, FANCI, FARP1, FBL, FBRSL1, FBXL14, FBXL2, FBXL20, FBXO11, FBXO31, FBXW4, FBXW5, FCRL1, FDPS, FEM1B, FERMT3, FEZ2, FGD2, FGD6, FGF14, FGFR1OP2, FIG4, FMNL3, FMO4, FNBP4, FOS, FOXJ3, FOXN2, FOXP2, FRAT2, FRMD4A, FRMD5, FRMPD4, FRS2, FRYL, FTO, FUNDC2, FURIN, GAB2, GABARAPL2, GABPB1, GADD45A, GAK, GALK2, GALNT14, GALNT7, GALNTL6, GCH1, GCHFR, GDI2, GEMIN8, GET1, GFM1, GFOD1, GHRL, GID8, GIMAP4, GIT2, GLCCI1, GLCE, GLI4, GLS, GLYR1, GMFG, GNA13, GNAI2, GNB1, GNPTAB, GOLM1, GOLPH3L, GP2, GPAA1, GPCPD1, GPR137B, GPR161, GPS2, GPX1, GPX4, GRAMD1B, GRAMD2B, GREB1L, GRK2, GRSF1, GSE1, GSPT1, GSTO2, GTF2E2, GTF2F2, GTF2IRD1, GTPBP1, GTPBP10, GTSF1, GYG1, H1-3, H2AC20, H2AC6, H2AJ, H2AZ2, H2BC21, H3-3A, HACD1, HAPSTR1, HBB, HBM, HDAC7, HDGF, HEBP1, HECTD1, HERC2, HERC4, HERPUD2, HES6, HGS, HHEX, HIGD2A, HINT1, HIPK3, HIVEP1, HIVEP2, HK1, HLA-DOB, HMBOX1, HMCES, HMGB2, HMOX2, HNRNPA0, HNRNPD, HNRNPDL, HNRNPH1, HNRNPM, HNRNPU, HOOK2, HRAS, HRH4, HS3ST1, HSD17B12, HSD17B4, HSDL2, HSPA4, HSPA8, HSPB1, HSPE1, HSPH1, HTATSF1, HTT, HYAL2, HYLS1, IAH1, IDH2, IFI30, IFI44L, IFIT1, IFNAR1, IFNAR2, IFNGR2, IFT80, IFT81, IGF2R, IKZF5, IL12RB2, IL27RA, IL34, ILKAP, INO80, INPP4A, INPP5A, INSIG1, INTS1, IPO5, IRAK1, IRF2BP2, IRF8, IRS2, ITCH, ITGA6, ITGAM, ITGB2, IWS1, JAK1, JAZF1, JOSD1, KAT14, KAT6B, KAZN, KBTBD2, KBTBD8, KCNG2, KCNMB4, KCNQ5, KDM1B, KDM2A, KDM5B, KDM6A, KDM8, KIAA0319L, KIAA0930, KIAA1958, KIF16B, KIF9, KIN, KLF13, KLF16, KLF7, KLHDC2, KLHL11, KLHL14, KLHL15, KLHL24, KLHL36, KPNA3, KRT10, KRTCAP2, L2HGDH, LAMP1, LAMTOR2, LANCL2, LAPTM4B, LAPTM5, LAT2, LCLAT1, LDLRAD4, LEO1, LEPR, LHPP, LIN52, LIN7A, LIPG, LMBRD1, LMNA, LMO2, LMTK2, LONRF1, LOXL2, LPXN, LRCH1, LRMDA, LRP2BP, LRRC25, LRRC47, LRRC74B, LRRC8D, LRRK1, LSM2, LY75, LY96, LYL1, LYPLA2, LYSET, LZIC, LZTS1, MACROH2A1, MAEA, MAFG, MAN1A1, MAN2A1, MAP1LC3A, MAP2K2, MAP2K3, MAP3K4, MAP3K9, MAP4K4, MAP4K5, MAPK1, MAPK13, MAPK8, MAPK8IP3, MAPRE1, MARF1, MARK3, MAST4, MAZ, MBD2, MBD4, MBD5, MBNL2, MBOAT2, MBTPS1, MCAT, MCM2, MCM6, MCMBP, MCTP2, MCUR1, MEA1, MED12L, MEF2B, MEF2C, MEMO1, METAP2, METTL25B, MFSD6, MGAT2, MGME1, MGST1, MGST3, MIA3, MIB2, MICOS13, MICU1, MICU2, MIF, MIGA1, MILR1, MINPP1, MITF, MKNK2, MLLT10, MMD, MMUT, MNDA, MORF4L1, MORF4L2, MOSMO, MOV10, MPDZ, MPP7, MRPL15, MRPL34, MRPL36, MRPL38, MRPL46, MRPL50, MRPL57, MRPS14, MRPS2, MRPS26, MRPS30, MRTFA, MSH3, MSH6, MSI2, MT-ATP8, MT-ND2, MT-ND3, MT-ND4L, MT-ND5, MT-ND6, MTA2, MTCH1, MTHFD1, MTMR1, MTMR10, MTMR12, MTMR2, MUL1, MXD4, MYBL1, MYBL2, MYBPC2, MYC, MYL12A, MYO5A, MYO9A, MYRFL, MZT1, NAA16, NAA25, NAA30, NAA50, NABP2, NAF1, NAPEPLD, NAPSA, NARS1, NARS2, NASP, NBN, NCBP1, NCEH1, NCK2, NCOA1, NDC1, NDUFAF1, NDUFAF6, NDUFAF8, NDUFB1, NDUFB10, NDUFB11, NDUFB3, NDUFB4, NDUFB6, NDUFB8, NDUFB9, NDUFS5, NECAP2, NEDD4, NEDD8, NEGR1, NEK6, NFAT5, NFATC1, NFATC2, NFE2L1, NFE2L3, NFKB1, NGEF, NHLRC3, NKIRAS1, NME1, NME2, NMRAL1, NMT1, NOC3L, NOCT, NOL10, NOL7, NOL9, NOP10, NOP53, NOTCH2, NR2C2, NR2F6, NRDE2, NREP, NSA2, NSMAF, NSUN2, NSUN3, NT5C2, NTN1, NUB1, NUDT15, NUP107, NUP133, NUP214, NUP50, ODC1, OGDH, OGFR, OPA1, ORMDL2, OSBPL3, OSGEPL1, OSTM1, OTULIN, OXCT1, P2RY14, PABPN1, PACS1, PAG1, PAIP1, PALLD, PALM2AKAP2, PANK1, PAPSS1, PAPSS2, PARD6G, PARN, PARP8, PAXBP1, PCBP1, PCIF1, PCM1, PCMT1, PCNA, PCNX1, PDCD6IP, PDCD7, PDE4D, PDE6D, PDE7A, PDK1, PDK3, PDS5A, PELI1, PES1, PET100, PFDN1, PFDN6, PFKFB3, PFN1, PGAM2, PGAM5, PGAP1, PGLS, PGM3, PGP, PGS1, PHACTR1, PHACTR2, PHACTR3, PHAX, PHC2, PHF19, PHF21A, PHF23, PHKB, PHRF1, PIBF1, PIK3CA, PIK3CG, PIK3R4, PIKFYVE, PIM1, PIN1, PIP5K1B, PISD, PITHD1, PJA2, PKN1, PLA1A, PLA2G7, PLCL2, PLEKHA8, PLEKHF2, PLEKHM3, PLP2, PML, PMS2, PMVK, PNISR, PNKD, PNP, POLI, POLM, POLQ, POLR1A, POLR1F, POLR2A, POLR2D, POLR2H, POLR2J2, POLR3E, POMC, POMP, POT1, PPIB, PPM1K, PPP1R12A, PPP1R14B, PPP1R18, PPP1R35, PPP1R9B, PPP2R5A, PPP2R5C, PPP4R3A, PPP4R4, PPP6R2, PPTC7, PRDM5, PRDX2, PRDX5, PRDX6, PREP, PRIM2, PRKAA2, PRKCA, PRKCQ, PRKDC, PRMT9, PRP4K, PRRG2, PSEN1, PSIP1, PSMA1, PSMB3, PSME2, PSMG4, PSPC1, PTOV1, PTP4A1, PTPMT1, PTPN12, PTPN18, PTPN2, PTPN6, PTPRCAP, PUS7, PXYLP1, PYCARD, PYGM, PYM1, QTGAL, QTMAN, RAB11FIP2, RAB35, RAB40B, RAB5IF, RABEP1, RABL6, RAC1, RAC2, RANBP1, RANBP2, RANBP3, RAP2C, RAPGEF4, RASAL1, RASAL2, RASGRP3, RASSF3, RASSF4, RASSF5, RAVER2, RB1CC1, RBBP6, RBBP7, RBCK1, RBM17, RBM26, RBM38, RBM8A, RC3H1, RCC1L, RCC2, RCN2, RCOR1, RELB, REPS1, RET, REXO2, REXO4, RFNG, RFTN1, RFX1, RGCC, RGS2, RHEB, RHOB, RILPL2, RIMOC1, RIN3, RLF, RLIM, RMDN1, RMI2, RNASEH2C, RNF125, RNF126, RNF150, RNF157, RNF166, RNF181, RNF187, RNF216, RNF220, RNF44, RNF7, RNLS, RNPEP, RORA, RPAIN, RPGRIP1L, RPL10A, RPL36AL, RPRD1B, RPS6KA5, RRP1, RRP15, RRP8, RSBN1L, RSPH3, RSRC1, RTN4, RTRAF, RUNX1T1, RUNX3, RWDD4, S100PBP, SAMD8, SAMHD1, SAP130, SAP18, SAP30, SARS1, SASH3, SAT1, SATB2, SBF1, SBF2, SCAF4, SCAI, SCFD2, SCN4A, SCNM1, SCPEP1, SDCCAG8, SEC23B, SEC61B, SEC61G, SEC62, SELENOI, SELENOS, SELENOW, SEMA4D, SENP6, SENP7, SERAC1, SERGEF, SESN3, SETBP1, SETDB2, SF3B2, SFPQ, SFT2D3, SGSM1, SH2D3C, SH3BGRL3, SH3GLB1, SH3KBP1, SHANK2, SHARPIN, SHISA2, SHLD1, SINHCAF, SIPA1, SIPA1L2, SIRAL1, SIT1, SIVA1, SLAMF6, SLC10A1, SLC10A3, SLC16A1, SLC19A2, SLC1A2, SLC23A2, SLC24A1, SLC25A3, SLC25A33, SLC25A36, SLC25A37, SLC25A4, SLC29A1, SLC30A1, SLC38A10, SLC38A12, SLC38A2, SLC38A6, SLC39A14, SLC39A6, SLC3A1, SLC41A2, SLC43A2, SLC44A1, SLC46A3, SLC4A3, SLC60A2, SLC7A1, SLC9B2, SLF1, SLIRP, SMAD2, SMARCA4, SMARCD1, SMCHD1, SMG6, SMU1, SMYD3, SNAPC1, SNRNP70, SNRPD2, SNRPE, SNX13, SNX25, SNX29, SNX3, SNX4, SNX9, SOCS1, SON, SORBS2, SORL1, SOS1, SOX5, SP3, SPATA21, SPATA6, SPCS1, SPCS2, SPEF2, SPON1, SPOPL, SPPL2A, SPRED2, SPTAN1, SPTBN1, SPTLC2, SRI, SRM, SRP68, SRRT, SRSF2, SRSF4, SRSF7, SRSF9, SSBP2, SSBP4, SSNA1, SSR2, SSR4, SSU72, SSX2IP, ST6GALNAC3, STAMBPL1, STEAP3, STIP1, STK11, STK17A, STK17B, STK24, STK40, STUB1, STX12, SUCLG2, SUGT1, SUN2, SUPT16H, SUPT3H, SUPT4H1, SURF1, SUSD6, SUZ12, SWI5, SYF2, SYN2, SYN3, SYNE3, SYS1, SYT6, TAB2, TADA3, TAF10, TAF15, TAF9, TAGAP, TBC1D1, TBC1D10C, TBC1D22A, TCEANC, TCP11L2, TECTA, TENT5C, TERF2IP, TET3, TEX14, TFDP1, TG, TGFBR2, THAP11, THAP12, THAP2, THRB, THUMPD2, TIMM29, TIMM44, TJP1, TK2, TLE1, TLE3, TLE4, TLN1, TM7SF3, TM9SF3, TMA7, TMCC1, TMCO1, TMED10, TMEM106C, TMEM120B, TMEM129, TMEM156, TMEM164, TMEM181, TMEM184C, TMEM203, TMEM223, TMEM248, TMEM259, TMEM263, TMEM60, TMEM70, TMEM87A, TMEM9, TMEM97, TMOD3, TNFRSF21, TNKS, TNKS2, TNPO1, TNPO3, TNRC18, TNRC6A, TOMM34, TOMM70, TOP2B, TOP3A, TOR4A, TP53I11, TP53I13, TP53RK, TPCN1, TPK1, TPRG1L, TPST2, TRA2B, TRABD, TRAF3, TRAF3IP2, TRAF4, TRAM2, TRAPPC3, TRAPPC4, TRAPPC5, TRIB1, TRIB2, TRIM24, TRIM28, TRIM38, TRIM4, TRIR, TRIT1, TRMO, TRMT6, TSC22D3, TSEN2, TSPO, TSR3, TSSC4, TTBK2, TTC14, TTC39C, TTC7A, TUBGCP3, TUT4, TWF2, TXK, TXNDC11, TXNDC15, TXNDC17, TXNDC5, TXNRD1, TXNRD3, UBAC1, UBAC2, UBALD1, UBALD2, UBASH3B, UBE2D2, UBE2E2, UBE2E3, UBE2J1, UBE2J2, UBE2M, UBE2S, UBN1, UBP1, UBR2, UBR4, UBXN2B, UFL1, UGCG, UGGT1, UNC119, UNC93B1, UPF1, UPF3B, UQCC3, UQCC4, UQCRQ, URI1, USF1, USP18, USP19, USP20, USP25, USP28, USP3, USP8, USP9X, UTP4, UTP6, UVRAG, VAMP5, VAPA, VASP, VAV1, VDAC1, VKORC1L1, VPS26C, VPS28, VPS29, VPS37A, VPS41, VPS51, VRK2, VSTM4, WAC, WASF2, WDFY2, WDHD1, WDR25, WDR26, WDR43, WDR7, WDR74, WDR77, WDR82, WDR83OS, WHAMM, WIPI2, WRNIP1, WTAP, XPO6, XRCC5, YBEY, YBX1, YPEL3, YRDC, YTHDC1, YTHDF3, YWHAH, YWHAQ, YY1, ZBED5, ZBTB24, ZBTB38, ZBTB7A, ZC3H7A, ZC3H8, ZCCHC14, ZCCHC9, ZDHHC14, ZDHHC20, ZDHHC7, ZEB1, ZFAND3, ZFAND5, ZFP2, ZFP36L2, ZFYVE1, ZFYVE16, ZFYVE26, ZGPAT, ZMAT2, ZMIZ1, ZNF292, ZNF326, ZNF407, ZNF438, ZNF444, ZNF445, ZNF451, ZNF511, ZNF609, ZNF639, ZNF644, ZNF787, ZNF831, ZNHIT2, ZNRF2
Column: 41597_2025_4957_MOESM5_ESM.xlsx-Activated_B-gene

Genes (14): BACH2, CBX4, EIF3F, MAP4K4, MRPL57, MT-ND3, NRF1, PDE4D, PTPN18, RETREG1, RPL38, RPS29, TSEN2, YBX1
Column: 41597_2025_4957_MOESM5_ESM.xlsx-ASC-gene

Genes (345): AAGAB, ABTB2, ACBD3, ACSS1, AGO2, AGPAT2, AIF1L, AK1, AK6, AKAP17A, AKR1A1, AKT1, ALDOA, ALYREF, AMD1, ANKH, ANTXR2, AP5Z1, ARAP2, ARF6, ATMIN, ATP11A, ATP5MC1, ATP5ME, B4GALT1, BACH2, BANF1, BANK1, BCKDK, BCL3, BCL7C, BMF, BMP6, BNIP3, BPNT1, BRD7, BRD9, BRI3, BTG1, C12orf57, C14orf39, C1QBP, CARS2, CBX4, CCDC167, CCDC88C, CCNL2, CCNY, CCR10, CCR7, CD302, CD81, CDC34, CDCA4, CDK2AP1, CDV3, CEBPB, CEP104, CERK, CFD, CGGBP1, CHMP6, CKAP4, CLDN4, CLPTM1L, CMIP, CMYA5, CNP, COQ2, CORIN, CPXM2, CREBZF, CRYGS, CRYM, CSNK1A1, CTSZ, CUTA, CYFIP2, CYTH1, DAZAP1, DCLK1, DDOST, DENND1B, DENND3, DERL1, DERL3, DGKD, DHRS9, DMRTC2, DNAJB1, DNAJB6, DNAJC5, DSCAML1, DSP, DUS1L, DUSP4, DUSP5, DYNLL1, DYNLL2, ECHS1, EHBP1L1, EHD1, EIF3F, ELK3, EXOSC3, FADD, FBXL3, FLT3, FMR1, FOS, FOXK2, FURIN, GALNT7, GARS1, GCNT1, GHRL, GID8, GLCE, GLI4, GNA13, GNAI2, GSPT1, GTSF1, H2AZ2, H3-3A, HAPSTR1, HDAC7, HDGF, HIF1A, HIVEP1, HMGB2, HNRNPA0, HNRNPD, HNRNPDL, HNRNPU, HRAS, HTT, HYAL2, IL21R, IL34, INPP4A, INPP5A, ISG20, ITGAM, KDM6B, KLF10, KLF13, KRTCAP2, LATS2, LCLAT1, LGALS3BP, LRRC47, MALSU1, MAP2K2, MBD2, MBP, MCUR1, MDM2, METRNL, MOB2, MPDZ, MRPL36, MRPL57, MRPS2, MRPS26, MT-ND2, MT-ND3, MT-ND4L, MT-ND5, MT-ND6, MTA3, MXD4, N4BP1, NAF1, NCK2, NDFIP1, NDUFB10, NDUFB11, NDUFB7, NFKB1, NSUN2, NUP50, ODC1, OGFOD3, OTULIN, P3H1, P4HB, PABPN1, PALLD, PAXBP1, PCNX1, PDCD7, PDE3B, PDE4D, PET100, PFKFB3, PGLS, PGP, PHRF1, PHTF2, PITPNM2, PLA2G7, PLXNC1, POLR1F, PPCDC, PPP1R14B, PPP4R3A, PRDM5, PRDX5, PRP4K, PRRC2B, PSIP1, PSPC1, PTK2B, PTP4A1, PTPN18, PURB, PYGM, QSOX2, RAB5IF, RABAC1, RABL6, RAC1, RASAL2, RBBP6, RBM38, RCC1L, RCC2, RELL1, RER1, RFNG, RGCC, RHEB, RNF187, RPL10A, RPS27L, RUNX1, RUNX3, SAP30, SARS1, SCARB1, SCLT1, SCPEP1, SDF2, SELL, SERPINE2, SFPQ, SFT2D3, SH3GLB1, SHISA2, SIVA1, SLC1A2, SLC24A1, SLC35B1, SLC38A10, SLC7A5, SLCO2A1, SMARCD1, SNRNP70, SNX9, SORL1, SOX13, SPCS2, SPOCK2, SRSF2, SRSF4, SRSF9, SSBP2, SSR2, SSR4, ST6GALNAC4, STK17A, STK24, STT3B, STUB1, STUM, SUN2, SUSD6, SYNE3, SYTL3, TAF10, TARBP1, TBC1D1, TERF2IP, TEX14, TEX30, TLE1, TMA7, TMEM129, TMEM160, TMEM181, TMEM203, TMEM238, TMEM248, TMEM51, TMEM59, TNFRSF13B, TNFRSF1B, TOR4A, TP53I11, TPRG1L, TRABD, TRAF3, TRAPPC5, TRIB1, TRIM28, TSC22D3, TSEN2, TSPAN13, TSR3, TSSC4, TXNRD3, UAP1, UBAC1, UBALD1, UBALD2, UBE2J2, UBE2M, UBE2S, UBN1, UBP1, UPF1, USP22, VAPA, WAC, WDFY2, WDR74, WIPI2, WRNIP1, WTAP, XRRA1, YBEY, YBX1, YPEL3, YRDC, YTHDC1, YWHAH, ZDHHC20, ZFAND5, ZFP1, ZFP36, ZFP36L2, ZNF296, ZNF511, ZNF827
Column: 41597_2025_4957_MOESM5_ESM.xlsx-Transitioning_B-gene

Genes (550): ACAP2, ACIN1, ACTB, ACTG1, AGO2, AIMP1, AKAP9, ANKRD11, ANKRD12, ANKRD17, ANKRD44, ANO6, ANXA1, AP2S1, AP3B1, ARB2A, ARF6, ARHGDIB, ARID1B, ARID2, ARID4A, ARL5B, ARPC3, ARPC4, ASAP1, ATAD2B, ATF4, ATP1A1, ATP2B1, ATP5F1C, ATP5IF1, ATP5ME, ATP5MG, ATP5MK, ATP5PB, ATP5PO, ATP6V1F, ATRX, ATXN7, B3GNT2, BACH1, BANF1, BBX, BCL2A1, BCLAF1, BIRC6, BMP2K, BPTF, BRWD1, BTAF1, BTBD9, C11orf58, CAB39, CALM1, CAMK2D, CAPNS1, CCDC88A, CCT4, CCT5, CD44, CD81, CD86, CDC42, CDK13, CDKAL1, CEP120, CEP170, CFDP1, CFL1, CHD2, CHIC2, CNBP, CNOT2, CNOT4, CNOT6L, CNOT9, COL19A1, COMMD6, COPS9, CORO1A, CORO1C, COX17, COX4I1, COX5A, COX7A2, COX7A2L, COX7C, CREM, CRLF3, CSDE1, CSGALNACT2, CST3, CSTF3, CTSC, CUL3, CUX1, CYCS, DAZAP1, DBI, DDX17, DDX5, DDX6, DEK, DENND2C, DHX9, DNAJC1, DNAJC8, DOCK10, DYRK1A, ECHS1, EEF1B2, EEF1D, EEF1G, EEF2, EIF1, EIF1AX, EIF3A, EIF3E, EIF3F, EIF3G, EIF3H, EIF3I, EIF3J, EIF3L, EIF3M, EIF4A1, EIF4B, EIF4G2, EIF4H, EIF5B, EIF6, ELF1, EML4, ENO1, EPB41, EPC1, EPS15, ERBB3, ERH, ERP44, ESYT2, ETV6, EWSR1, EXOC4, EZR, FAM168B, FBXO11, FBXO33, FLI1, FNBP1, FNBP4, FNDC3A, FOSB, FOXJ3, FOXN3, FRYL, FUBP1, FUS, FXR1, FYN, GABARAPL2, GATAD2B, GDI2, GLG1, GLRX3, GLS, GNA13, GNAQ, GPBP1L1, GPX1, GTF2B, GTF2F2, H2AZ1, H2AZ2, H3-3A, HBB, HEATR3, HECA, HECTD1, HIF1A, HINT1, HIPK3, HIVEP2, HLA-DRA, HMGB2, HNRNPA1, HNRNPA3, HNRNPD, HNRNPDL, HNRNPH1, HNRNPH3, HNRNPK, HNRNPM, HNRNPR, HNRNPU, HPCAL1, HSD11B1L, HSP90AB1, HSPA8, HUWE1, IFI30, IFNAR2, IFNGR2, IKZF1, ILF3, ILRUN, INPP5D, IRAK2, IRF8, ITM2C, JAK1, JAK2, JARID2, KANSL1, KARS1, KDM2A, KIF5B, KLC1, KLF6, KLHL15, KMT2C, KPNA4, KTN1, LAT2, LCOR, LPP, LRBA, LRRC8D, LSM14A, LSP1, LUC7L3, MACF1, MACROH2A1, MAP3K2, MAPRE1, MAPRE2, MARK3, MBNL1, MED13, MED13L, MEF2A, MIER1, MIF, MLLT10, MT-CO1, MT-ND3, MTDH, MTPN, MYL12A, NAMPT, NANS, NCOA1, NCOA2, NCOA3, NDFIP1, NF1, NFKB1, NME2, NOL11, NOL4L, NOP10, NPM1, NR3C1, NR4A2, NSA2, NSD1, NSD3, NUCLEOLIN, NUDT3, NUP153, OAZ1, OGT, OSBPL8, PABPC1, PACSIN2, PAFAH1B1, PAIP2, PAK2, PAN3, PARP8, PCBP1, PCBP2, PCNX1, PDCD6IP, PDE3B, PDE4D, PDS5A, PFDN1, PFN1, PHIP, PNISR, PNN, PNRC1, PPA1, PPP1CB, PPP2R5A, PPP4R3A, PPP6R3, PRDM2, PRDX2, PRKAR1A, PRKCB, PRP4K, PRPF40A, PRR13, PRRC2B, PSMA1, PSMB4, PSMB8, PSMB9, PSMD8, PSME1, PSME2, PSPC1, PTBP1, PTGES3, PTMA, PTP4A2, PTPN2, PUM1, PUM2, QRICH1, RABGAP1L, RAC1, RAC2, RACK1, RAF1, RALY, RAN, RANBP9, RBBP6, RBM14, RBM25, RBM39, RBM5, RBM8A, RC3H1, REL, REV1, REV3L, RFTN1, RGCC, RHEB, RHOH, RICTOR, RIN3, RNF10, RNF181, RNF19A, RNF216, RNH1, RPL10, RPL11, RPL17-C18orf32, RPL22, RPL23, RPL24, RPL27, RPL27A, RPL28, RPL29, RPL3, RPL32, RPL34, RPL35, RPL36AL, RPL37, RPL38, RPL4, RPL5, RPL6, RPL7, RPL7A, RPLP0, RPLP2, RPS11, RPS12, RPS13, RPS15, RPS16, RPS17, RPS18, RPS20, RPS21, RPS23, RPS24, RPS25, RPS27A, RPS27L, RPS29, RPS3, RPS3A, RPS4X, RPS5, RPS6, RPS7, RPS8, RPS9, RPSA, RSF1, RSRC2, RUNX1, RWDD1, RYBP, S100A10, SAFB, SCLT1, SEC31A, SEC61B, SEC61G, SEC63, SELENOF, SENP6, SEPTIN6, SEPTIN7, SEPTIN9, SERBP1, SERF2, SERP1, SESN3, SETD2, SF3B6, SFPQ, SH3BGRL3, SH3KBP1, SLC25A3, SLC25A36, SLC25A5, SLC25A6, SLC38A2, SLC4A7, SLC71A1, SMAD4, SMARCA2, SMC6, SMCHD1, SMDT1, SMNDC1, SMYD3, SNAPC1, SNRNP70, SNRPD2, SNRPE, SNRPG, SNU13, SNX6, SNX9, SOD1, SOS1, SPAG9, SPCS3, SREBF2, SRPK2, SRRM1, SRSF11, SRSF2, SRSF3, SRSF5, SRSF6, SRSF7, SSB, SSR1, SSR4, STAG1, STAT3, STK4, STRN3, STT3B, SUCLG1, SUCLG2, SUMO2, SYNCRIP, SZRD1, TAB2, TAF1D, TAOK1, TBC1D1, TBC1D5, TBCA, TET2, TGFB1, TGFBR2, THOC2, THRAP3, TIPARP, TLE4, TLK1, TM9SF3, TMA7, TMEM131, TMEM131L, TMEM50A, TMX4, TNFAIP3, TNFAIP8, TNRC6B, TOP2B, TPM3, TPR, TPT1, TRAF3, TRAM1, TRIP12, TRPM7, TRPS1, TSPO, TUBA1B, TUBB, TUT4, TXNDC17, U2SURP, UBAC2, UBE2D2, UBE2K, UBE2NL, UBE2R2, UBE2V1, UBXN1, UCP2, USP24, USP3, USP34, USP47, USP9X, UVRAG, VAV3, VIM, VPS13B, WAC, WAPL, WNK1, WTAP, WWOX, XPO4, XRN2, XYLT1, YAF2, YBX1, YWHAB, YWHAQ, YWHAZ, ZCCHC7, ZDHHC20, ZFC3H1, ZFP36L2, ZMIZ1, ZNF609, ZNF644, ZRANB2, ZYX
Column: 41597_2025_4957_MOESM6_ESM.xlsx-DC-gene

Genes (907): ABCA1, ABCG1, ABI1, ABR, ACAP2, ACER3, ACIN1, ACP2, ACP5, ACSF2, ACTN1, ACTN4, ADA, ADA2, ADAM17, ADAM9, ADAP2, ADGRG6, ADK, ADM, ADORA3, AFF4, AFMID, AFTPH, AGFG1, AKAP7, AKAP9, AKR1B1, ALDH1L2, AMD1, ANKFY1, ANKRD10, ANKRD12, ANKRD22, ANKS1A, AOC1, AOPEP, AP2B1, AP3B1, APC, APP, ARB2A, ARF4, ARFGEF1, ARGLU1, ARHGAP17, ARHGAP21, ARHGAP22, ARHGAP24, ARHGAP25, ARHGAP32, ARHGAP35, ARHGEF2, ARHGEF6, ARID1A, ARID1B, ARID2, ARID4A, ARID5A, ARL11, ARL5B, ARL8B, ARRB1, ARRDC3, ASH1L, ASXL2, ATAD1, ATAD2B, ATF3, ATF4, ATF7IP, ATOSA, ATP10D, ATP1A1, ATP2B1, ATP6V1B2, ATP8A1, ATRNL1, ATRX, ATXN1, ATXN2, AZIN1, BACH1, BAG3, BANK1, BAZ2B, BBX, BCLAF1, BEND7, BHLHE40, BID, BIRC3, BIRC6, BLNK, BLTP1, BLVRA, BMP2K, BRD2, BTG3, BZW1, C11orf58, C1QB, C1QC, C3orf38, C9orf72, CAB39, CACYBP, CADPS2, CALU, CAMK2D, CANX, CAP1, CAPRIN1, CARHSP1, CARMIL1, CASP7, CBL, CCDC186, CCDC88A, CCL4, CCND1, CCND2, CCNG1, CCNL1, CCT4, CD164, CD300C, CD36, CD40, CD47, CD63, CD68, CD80, CD81, CD82, CD86, CDC42, CDH2, CDKAL1, CECR2, CEP170, CERT1, CFLAR, CFP, CHD7, CHD9, CHKA, CHORDC1, CISD2, CKS2, CLCN5, CLEC2B, CLIC4, CLK1, CLK4, CLU, CMKLR1, CMSS1, CMTR1, CNKSR3, CNOT2, CNOT4, CNOT6L, COL25A1, COMMD6, COP1, COQ10B, CPED1, CRK, CRLF3, CRYBG3, CSDE1, CSF1R, CSF2RB, CSK, CSNK1A1, CST3, CSTF3, CTNNA1, CTNNB1, CTNND1, CTSA, CTSB, CTSH, CTSS, CXADR, CYBB, CYBRD1, CYFIP2, CYP20A1, CYRIA, CYTH4, DDX17, DDX21, DDX5, DEK, DENND1A, DENND2C, DENND4A, DHX9, DIP2B, DISC1, DLL1, DLST, DNAJA1, DNAJA2, DNAJB1, DNAJB4, DOCK2, DOCK4, DPYD, DST, DUSP1, DYM, DYRK1A, EFR3A, EHD4, EIF1, EIF2AK3, EIF3A, EIF4A1, EIF4G2, EIF4G3, EIF4H, EIF5, EIF5B, ELF2, ENTPD1, ENY2, EP300, EPB41, EPB41L3, EPC1, EPS15, ERBIN, ERC1, ERO1A, ETF1, ETV5, EVI2B, EVI5, EWSR1, EXOC2, EXOC4, EXT1, FAM13A, FAM13B, FAM168B, FBXL17, FBXL20, FBXO11, FBXO39, FBXO6, FBXW11, FBXW7, FCHO2, FERMT3, FFAR2, FGD2, FGFR1, FGL2, FKBP2, FKBP5, FLI1, FNBP1, FNBP4, FOS, FOSB, FOXN2, FRMD4A, FRMD4B, FRMPD4, FRYL, FUBP1, FUS, FUT8, FXR1, FYB1, G3BP1, GADD45A, GALNT1, GATAD2B, GGCX, GHSR, GIMAP4, GIMAP6, GINM1, GIT2, GLCE, GLG1, GLS, GLUL, GNAI2, GNB2, GNB4, GNG10, GOLGB1, GPBP1, GPBP1L1, GPR137B, GPR34, GRB2, GRK3, GRK5, GRN, GSK3B, GTF2B, HAPSTR1, HCK, HCLS1, HDAC9, HEATR3, HECA, HECTD1, HERC1, HERC4, HES1, HNRNPD, HNRNPDL, HNRNPH1, HNRNPH3, HNRNPK, HNRNPLL, HNRNPR, HNRNPU, HOOK3, HPGD, HSP90AA1, HSP90B1, HSPA5, HSPA8, HSPB1, HSPD1, HSPE1, HSPH1, ICAM1, ICAM2, IDH2, IFI6, IFIH1, IFNAR2, IFNGR1, IFNGR2, IGF2R, IGSF6, IKZF1, IL10RA, IL13RA1, IL6ST, ILF3, ILRUN, INPP4A, INSIG1, IPO7, IQGAP1, IQGAP2, IRAK3, IRF5, ISG15, ITCH, ITGA9, ITGAV, ITGB1, ITGB2, ITPR1, ITPR2, ITPRID2, JAK2, JARID2, JMJD1C, KANK1, KANSL1, KCMF1, KCNIP1, KCNQ5, KDM1B, KDM2A, KDM7A, KHDRBS1, KLC1, KLF12, KLF13, KLF2, KLF4, KLF6, KLHL15, KMO, KMT2C, KPNA4, KRAS, KTN1, KYNU, LAIR1, LAMP2, LAPTM4A, LAPTM5, LAYN, LCOR, LCORL, LCP2, LDLRAD3, LGMN, LIPA, LMBRD1, LPIN1, LPIN2, LPP, LRBA, LRCH1, LRMDA, LRRC25, LRRC8D, LRRK1, LSM14A, LUC7L3, LY86, LYN, MACF1, MAGT1, MAML1, MAN2A1, MAN2B1, MAP2, MAP3K2, MAP3K3, MAP4, MAPK1IP1L, MAPK6, MAPKAPK2, MARCHF1, MARCHF6, MARK3, MAT2A, MAT2B, MBNL1, MDM4, MED13L, MEF2A, MGST1, MIA3, MIER1, MKLN1, MLLT10, MLXIP, MOB1A, MOB4, MON2, MPHOSPH8, MRTFA, MSC, MT-ATP6, MT-CO2, MT-ND1, MT-ND2, MT-ND3, MTDH, MTERF3, MTMR3, MTPN, MTR, MTSS1, MX1, MX2, MYLIP, MYO1E, MYO5A, NAGA, NAGK, NAMPT, NAP1L1, NBN, NCF4, NCKAP1L, NCOA1, NCOA2, NCOA3, NDEL1, NDFIP1, NDUFB9, NEBL, NECAP1, NEDD4L, NF1, NFAM1, NFATC3, NFIA, NFKBIZ, NIN, NKTR, NOTCH3, NPEPPS, NPL, NPTN, NR3C1, NR6A1, NSD1, NT5C2, NTN1, NUDC, NUFIP2, NUP153, OAS2, OGDH, OGFRL1, OGT, OLFML2A, OS9, OSBPL11, OSBPL8, OSBPL9, P2RY13, P4HA1, PABPC1, PABPN1, PACSIN2, PAFAH1B1, PAM, PARM1, PARP14, PCDHGA4, PCF11, PCGF5, PCNP, PDE8A, PDIA6, PDS5A, PEPD, PER1, PHIP, PHTF2, PIK3AP1, PIK3CA, PIK3CB, PIK3CD, PIK3R1, PJA2, PKN2, PLA2G4A, PLAUR, PLCG2, PLEKHA2, PLIN2, PLIN3, PLVAP, PLXDC2, PLXNC1, PMEPA1, PML, PMP22, PNISR, PNN, PNRC1, POLB, PPIG, PPP1CB, PPP1CC, PPP1R10, PPP1R14B, PPP1R15A, PPP2CA, PPP2R5C, PPP2R5E, PPP3CA, PPP4R2, PPP4R3A, PPP6R2, PPP6R3, PPT1, PRAM1, PRCP, PRDM2, PRKACB, PRKAG2, PRKAR2A, PRKAR2B, PRKCD, PRMT1, PRP4K, PRPF40A, PRXL2A, PSMA6, PSMC6, PSMD12, PSMD14, PTBP1, PTBP3, PTGES3, PTGS1, PTP4A1, PTPN2, PTPN6, PTPRCAP, PTPRJ, PUM1, PUM2, PYGM, QKI, QRICH1, R3HDM1, RAB10, RAB18, RAB1A, RAB32, RAB5IF, RAB7A, RANBP2, RAP1B, RAP1GAP2, RAPGEF2, RARA, RASA3, RASAL2, RASGEF1B, RBBP6, RBM14, RBM18, RBM25, RBM39, RBM5, RBM6, RBMXL1, RC3H1, RCOR1, RDX, REEP5, REL, RELL1, RELT, RESF1, REV3L, RFC2, RGL1, RGS1, RGS10, RGS19, RGS2, RGS3, RHEB, RHOA, RHOB, RHOQ, RIC1, RIN2, RLF, RLIM, RND3, RNF19B, RNF2, ROCK1, RPAP2, RPS6KC1, RRBP1, RSF1, RSRC1, RSRC2, RTF1, RTN4, RYBP, RYR2, SAFB, SAMD4A, SAMD9, SAR1B, SARAF, SASH1, SBF2, SCAF11, SCAF4, SCARB1, SDC2, SEC11A, SEC24B, SEC62, SEC63, SECISBP2, SELENOP, SELENOS, SELENOT, SENP6, SERINC1, SESN3, SETD2, SF3B1, SFPQ, SFT2D1, SGPP1, SH2B3, SH3BP2, SH3PXD2B, SHC3, SKAP2, SKP1, SLC12A6, SLC1A5, SLC20A1, SLC24A3, SLC25A36, SLC38A2, SLC39A11, SLC40A1, SLC43A2, SLC49A3, SLC66A2, SLC71A2, SLC8A1, SLC8B1, SLCO2B1, SLTM, SMAD4, SMCHD1, SMYD3, SNAP23, SNIP1, SNTB1, SNU13, SNX2, SNX24, SNX29, SON, SOS1, SPAG9, SPCS3, SPEN, SPIC, SPPL2A, SPPL3, SPRED1, SQSTM1, SRGAP1, SRGAP2, SRPK2, SRRM1, SRRM2, SRSF10, SRSF11, SRSF2, SRSF3, SRSF5, SRSF6, SRSF7, SSB, SSR1, STAP1, STAT1, STK17B, STPG4, STRN3, STT3B, STX11, STX7, SUCNR1, SUCO, SUSD6, SWAP70, SYK, SYNCRIP, SYNE3, SYNJ1, TAB2, TAF1D, TAF7, TBC1D15, TBC1D2, TBC1D5, TBC1D8, TCF12, TCF4, TCF7L2, TCP1, TENT2, TENT5C, TESC, TESK2, TET2, TFEC, TGFB1, TGFBI, TGFBR3, THEMIS2, THOC2, THRAP3, THY1, TIA1, TIPARP, TJP1, TLK2, TLR2, TLR4, TM2D2, TM9SF2, TM9SF3, TMCC1, TMED10, TMED4, TMED5, TMED9, TMEM131L, TMEM135, TMEM176A, TMEM245, TMEM51, TMOD3, TMX4, TNF, TNFAIP8, TNFRSF21, TNPO1, TNPO3, TOB2, TOPORS, TOR1AIP1, TP53I11, TP53INP1, TPI1, TPR, TPST1, TRA2A, TRA2B, TRAK1, TRIM38, TRIM44, TRIO, TRPM7, TRPS1, TSC22D3, TSPAN33, TTC28, TTC3, TUT4, TXNL1, TXNRD1, U2SURP, UBC, UBE2D3, UBE2E2, UBE2K, UBE2NL, UBR3, UBR5, UBTD2, UNC93B1, USP15, USP24, USP25, USP47, USP8, USP9X, UST, UVRAG, VAPA, VASP, VAV1, VMP1, VPS13B, VPS26A, VPS37B, VPS41, VRK2, VTI1A, WAPL, WAS, WASF2, WASHC4, WDFY2, WDFY3, WDR33, WDR7, WDR74, WFDC2, WNK1, WSB1, WTAP, WWOX, WWP1, XIAP, XRN2, YAF2, YTHDF2, YTHDF3, YWHAQ, YWHAZ, ZBTB1, ZBTB20, ZC3H13, ZC3H7A, ZCCHC7, ZDHHC17, ZDHHC20, ZEB2, ZFAND5, ZFAND6, ZFP36, ZFP36L1, ZFP36L2, ZFYVE16, ZMIZ1, ZNF148, ZNF207, ZNF609, ZNF618, ZNF644, ZNF710, ZNFX1, ZNRF2, ZRANB2, ZSWIM6, ZZZ3
Column: 41597_2025_4957_MOESM6_ESM.xlsx-M1_Macrophage-gene

Paper: PMC12008294 (part 3 of 4)
